Paper: PMC9411519
Gene lists read by software from the paper's tables and supplementary files (Rummagene). Names were converted to human gene symbols, whatever the organism studied; row order is not kept.

Column: DataSheet_1.docx-1-Marker; DataSheet_1.docx-3-Marker; DataSheet_1.docx-4-Marker
Caption: clinical characteristics of these cohorts have been previously published and are also displayed in **Table S1**  Click here for additional data file
Genes (7): CD40, IL6, CD83, IL27, CXCL8, CD274, IL10

Column: DataSheet_1.docx-2-Marker
Caption: clinical characteristics of these cohorts have been previously published and are also displayed in **Table S1**  Click here for additional data file
Genes (6): IL27, CD83, CXCL8, CD274, IL10, IL6
